Paper: PMC9197078
Source: Rummagene, which extracts columns of genes from supplementary tables. Genes are given as human symbols even where the study used another organism, and not in the table's order.

Column: ppat.1010578.s005.xls-Band_1-Gene_Symbol
Caption: **S1 Table**  Mass spectrometry identification of each protein band (Bands 1–4) and section (Sections 1–2) excised from the gel shown in Fig 1B.Numbers of the Unique/Total peptides of each identified protein are shown with the identification number and name (Reference), gene, and molecular weight (MW).(XLS)  Click here for additional data file
Genes (257): SEC24C, XPC, ANXA2, RPS14, TUBA1A, FTSJ3, UBA52, SPICE1, R3HDM1, POP1, KRT5, HCFC1, LARP4, HAUS6, SART1, MCM10, MYH1, DIS3L2, MYBBP1A, SMARCA1, RPA1, ACLY, DDX46, MAP7, IRS4, PNISR, ZNF574, KIF5B, EEF1A1, PRPF40A, NAT10, ZC3HAV1, HNRNPUL2, RPL27A, WDR6, VARS2, HNRNPU, TAP1, GART, HSPA4, INTS3, IARS2, HSPA1L, POLR1G, XRN2, TOP2B, LGALS3BP, CDK11B, ZNF711, CWC25, GTF3C2, CDSN, RPL29, KIF23, TOP2A, MSH4, KIF27, IGHMBP2, BAZ1B, MTHFD1, SACK1G, RBM15, MYH11, SFMBT1, PWP2, RPL14, MX1, RBM39, ZC3H7B, SRPK1, MYL1, PRRC2A, ECT2, KIF5A, DGKZ, UPF1, PHF8, DDX54, SMARCA4, TOP3A, EIF3C, H2AC1, MSH2, ZNF512B, RPL4, PRKD1, PHF2, TSPYL2, SF3B3, FLT1, MKI67, INTS6, SMARCAL1, SMARCC1, TJP2, CASC3, DHX8, SYNCRIP, DDX21, XPO1, SNRNP200, NOP58, NOP2, OSBPL3, SRSF4, MSH3, ZC3H7A, ERCC4, DHX30, KIF18B, ZNF629, CEBPZ, YTHDC1, DIS3, CHERP, CC2D1A, OSBPL8, BCLAF1, FAU, RBM27, PARP1, RBM15B, SRPK2, SMARCA5, KRI1, IGLL5, IPO7, RBM28, SFMBT2, ATP1A1, KDM1A, SMARCA2, DNTTIP2, SRRM1, EXOC4, ABCF1, UBE3C, DIS3L, HERC5, BLMH, RPL7A, HDGFL2, CDK11A, COL8A2, ARHGEF2, ILF3, DHX57, DHX36, GAPDH, OAS3, MOV10, DDB1, DHX9, RPL34, MYO1D, THRAP3, ZC3H11A, MTHFD1L, ZNF777, PWWP2A, ACTA2, DHX37, SRBD1, POLD1, TCOF1, PPP6R1, NUCLEOLIN, AARS1, UBA1, PTK2, YTHDC2, USP11, DBN1, ENO1, H1-2, ATP2A2, KSR1, MTREX, UTP14A, ASPH, OSBPL6, DDX10, DDX23, EFTUD2, RBM10, POLRMT, TSR1, SUPT16H, PRSS3, NOL6, SCAF4, GEMIN4, PHKB, ADAR, POLR1B, BLM, BOP1, MEIOC, TOP1, PDCD11, SF3A1, PRPF6, YBX1, NOP14, USP10, RFC1, MPHOSPH8, ZNF598, USP16, TBC1D10B, HERC2, RBM25, RPL6, MTBP, CHAMP1, BMS1, SRSF11, FAM120C, LARP1B, NOC3L, SMARCC2, PRDX1, MATR3, SF3B1, NCKAP1, AZGP1, LLGL2, CCPG1, RPS8, H1-10, TRIM28, HNRNPUL1, EPB41L3, HK1, EIF3B, ADAMTS1, MAP7D1, PAXBP1, GTF2I, H4C1, HSPH1, BICC1, MYO1C, PUF60, RPL18, NEK9, LARP1, HNRNPR, PRRC2B, ZFR, DDX24, OGT, DAXX, ZNF217, RBM19, LLGL1, RABL6

Column: ppat.1010578.s005.xls-Band_2-Gene_Symbol
Genes (165): PRSS1, RPS26, RBM47, DDX55, PUF60, KNOP1, EEF1A1, DHX9, RIPK4, RPN1, BPIFB2, SNRNP70, WDR76, PPIL4, HNRNPU, NOP58, HNRNPUL1, ABCE1, YTHDF1, GATAD2B, GAPDH, ZG16B, ZNF326, SURF1, NRF1, GTPBP2, CBLL1, RPA1, RBM39, FIP1L1, NOP9, FABP5, FGD6, DDX3Y, SF3B3, ZNF768, SNW1, LACRT, HP1BP3, DDX52, SYNCRIP, SCGB1D1, XRCC5, MTDH, MOV10, RPS8, XRCC6, MFAP1, SENP3, GNMT, HSPA9, PRSS3, DBF4B, UBA52, FAU, BPIFA1, SLC1A5, HNRNPR, STAU1, TTC39A, IGF2BP1, PIP, RPL29, RACGAP1, ASTE1, IGF2BP2, LGALS3BP, LTV1, POLD3, MYO3B, CKAP4, PLK1, LTF, CPSF6, VTN, ESCO1, SRSF11, KLHL36, LYZ, EIF3L, ATAD3A, HSPA1A, MUS81, IGF2BP3, MYBBP1A, FXR1, SMARCC2, H1-10, TRIM26, PARP2, TSR1, EXD2, H1-2, HSPB1, TOP1MT, EXOSC9, TAF1B, TCOF1, TERF2, USP39, THRAP3, AIFM1, NOP2, PABPC1, PWP1, RPL24, ILF3, ATAD3B, PES1, H2AC4, ZNHIT6, RPL14, DHX15, RSL1D1, MYH11, RNPC3, GRN, GATAD2A, MYL1, RFWD3, LCN2, AEBP2, YTHDF2, HSPA1L, NUCLEOLIN, LRRC47, AZGP1, JCHAIN, DDX5, EIF3D, BPIFB1, EIF2AK2, UBTF, FBXW8, ZNF512, MEX3A, H1-1, TUBA1A, LDHA, RPL4, FUS, RBBP5, TRIP4, ENO1, HOXD4, H4C1, BLMH, ACTA2, RTKN, LUC7L3, DDX17, GTPBP4, NELFA, RARS1, BRAP, UTP6, MYEF2, UTP18, PIP5K1A, GNL3, SRSF4, TAF6L, DDX21, PRMT5, PABPC4

Column: ppat.1010578.s005.xls-Band_3-Gene_Symbol
Genes (176): KNOP1, H1-10, PAIP1, PLRG1, GLYR1, PGD, BOP1, ELP3, TSLIG3A, RPL24, SPATS2, KPNA3, IGF2BP1, SRSF3, LTV1, TSR1, DDX28, FAU, SMARCD1, RPS8, KPNA6, PKM, YBX1, RCC2, WDR37, ZC3HAV1, PABPC1, NONO, TUBB3, DDX17, KPNA2, EEF1A1, MTPAP, DGKE, TPM1, SF3A3, HNRNPR, REPIN1, PRSS3, DKC1, FARSA, DMAP1, CPSF6, CCNL2, GAPDH, SMARCD3, HDAC1, U2AF2, SF3B3, CAT, LUC7L2, DDX5, PRPF31, YY1, SLFN11, PRDX1, RPS4X, MKI67, RPL23A, CCT7, NUSAP1, NKAP, UBA52, MSL1, HP1BP3, R3HCC1, EXOSC9, RPL4, RPS3, CCT8, ACTA2, PUF60, RAB11FIP2, PPAN, IRS4, ENO1, CDSN, LSM14A, PTCD3, STAU2, RPL27A, MYH1, RPL29, RBM42, DNAJC7, THRAP3, CDC5L, RNMT, ZC3H15, HNRNPK, SMAD2, SRSF11, UTP15, DBF4B, PRPF4, TOP2A, STAU1, DYNC1LI1, TSPYL1, MYL1, SYNCRIP, PABPC4, CCT4, CENPU, HDAC2, PDCD7, H1-1, H1-2, RPL3, KPNA4, TOP1, AKAP9, GRN, SRSF2, NMD3, SRSF6, KRI1, STK3, RO60, HNRNPM, ILF3, WTAP, FIP1L1, TUBA1A, DHX9, ANXA2, NUCLEOLIN, P4HB, RRP1B, SRSF4, IGF2BP3, HSPA1L, SQSTM1, RPL31, LBR, CCDC86, DDX21, HSPA1A, SPTBN1, RPL7A, HDGFL2, SRSF1, DDX10, EIF2B4, LARP1, GNL3, RBM39, SRPK1, EFTUD2, H4C1, MAPK8IP2, CEP112, NOC4L, RPL18, DDX41, YBX3, RPL6, ANXA1, MRPL12, TKT, SMARCD2, CPSF7, NOP56, CBLL1, XPC, RSRC2, PGS1, FIZ1, MCCC2, C1orf35, LUC7L3, NMT2, LGALS3BP, IFIT3, LYZ, DYNC2I2

Column: ppat.1010578.s005.xls-Band_4-Gene_Symbol
Genes (117): PDK3, SMARCB1, NR2F1, H3-4, SHISA6, TRIM21, RBM25, ERI1, YBX1, RPL6, DBF4B, C1orf35, FAU, ANXA2, EIF4A3, CEP112, YBX3, SRSF2, TUBB2A, DDX17, SMARCAL1, AKR1B10, ZCCHC3, NOB1, SNIP1, EIF2S2, GKAP1, RPS8, CDSN, PRSS3, RSL1D1, CBX8, SRSF6, NOP58, LANCL2, RPL27A, PRDX1, H1-2, SF3B4, AURKA, LUC7L2, HNRNPF, EEF1A1, DDX21, RPL3L, ZC3HAV1, TMEM245, GRN, RPL4, PA2G4, METTL17, ACTA2, RNH1, CADPS, TPM1, RPL18, RAPGEF3, TEDC1, U2AF2, ALKBH5, MRPS31, KRR1, PABPC4, RPL29, GAPDH, CMAS, HAT1, EHBP1L1, AGK, TUBA1A, H2BC1, EEF1G, GPATCH4, PSMC2, RPL3, OAS3, THAP11, NAV3, SRSF4, EIF4A1, HADHB, H1-1, RCN2, SAP30BP, HNRNPH1, IFI44, NUCLEOLIN, PSMD11, CDC5L, RBMX, ILF2, H1-10, DPF2, ZNF385A, NELFE, DEK, LYAR, IFITM1, ACTL6A, RPL14, EIF4A2, TRIP13, NEIL1, CLP1, H4C1, BLMH, TOP1, DDOST, XRCC5, ZNF717, DNAJA1, TUBG1, TUBB3, UBA52, RBM39, DDX20, H2AC1

Column: ppat.1010578.s005.xls-Section_1-Gene_Symbol
Genes (247): ANXA2, DIDO1, LGALS3BP, UBA52, DMBT1, RBM25, SIN3B, MARF1, SMG6, FTSJ3, RPL29, AZGP1, DHX8, XPO5, EEF1A1, SLC25A3, PRPF8, SMC5, IGLL5, POLRMT, LRPPRC, MSH6, NUCLEOLIN, RFC1, CPSF1, ATP1A1, BAZ1A, PRSS3, SLC25A2, MYH11, NCAPD3, SMC3, PAXBP1, FMNL3, RBM26, NAT10, H1-1, IRS4, MTREX, WIZ, GAPDH, SAP130, SCAF4, PWP2, SRRM1, BMS1, HCFC1, TJP1, CEP170, ADAR, POLR2B, RPL27A, HNRNPU, TKT, SLTM, DHX16, SBF1, ATXN2L, SART3, TCOF1, RPL3, BICRA, PRRC2A, DHX9, SMC4, DDX21, TAF3, TBR1, MAP7D1, H1-10, SRSF11, SF3B1, SRSF4, ZC3H18, CDK12, INCENP, FASN, HDGFL2, SRRT, LARP1B, CLIP4, U2SURP, BPIFB1, CLASP2, IPO4, WDR33, MAP7D3, ZC3H4, TOP1, PRDX1, POLR3B, RPS26, RPS8, MSH3, TNRC6B, H2AC1, BSDC1, SMARCA4, SECISBP2L, POLR1B, CUL7, SMARCAL1, MYH9, SKIC2, HSPB1, TUBA1A, PRPF40A, AP3D1, ZFX, FARP1, SIN3A, USP7, H1-2, IQGAP1, DDB1, FAU, POLD1, RPS3, TTF1, PHF8, POGZ, SUGP2, TRIP12, ZNF574, TOP1MT, DDX17, AFF4, EIF4ENIF1, TNRC6C, PBRM1, POLR1A, GPATCH1, ARHGEF2, RPL18, RPL24, NCAPG2, BMPER, CDSN, ZNF592, KIF1B, SAFB, PHF2, PRP4K, FMNL2, DHX57, KMT2A, FAM120A, PRRC2B, NEURL4, H2BC3, NFX1, SMARCA5, XRN1, FABP5, BAZ1B, SCAF8, THOC2, ACTA2, PHF14, DHX37, EFTUD2, CHD1, LYZ, ZFR, DDX60, YWHAZ, TNRC6A, RBM39, SPRR3, SMARCC1, BPIFA1, SNRNP200, RBM27, MX1, TJP2, NELFE, DHX30, NEMF, ABCE1, GTF2IRD2, HNRNPR, MYO1E, AGTPBP1, SFSWAP, GTF2I, RIF1, RPL4, MAP4K4, NOL6, SMARCA1, BLM, JCHAIN, THRAP3, SCAF11, DHX36, RPL7A, CEBPZ, ZBTB21, NOP58, SMARCA2, SF3B3, SMC2, RPL14, TOP2A, RRP12, PDCD11, MKI67, KIF1C, ZG16B, XPC, BRD1, H2AC4, IARS1, ESF1, UPF1, SUPT16H, LARP1, OBSL1, SRBD1, SF3B2, LTF, KIF1A, POP1, TAF4, SMARCC2, CDK13, AP3B1, TAF2, WDR11, TOP2B, USP36, DDX46, FAM120C, ANXA1, DYNC2I1, BCLAF1, PRDX2, DBF4B, HP, ARID1A, YTHDC2, CHERP, MYBBP1A, PRPF40B, PHRF1, ERCC6, GIGYF2

Column: ppat.1010578.s005.xls-Section_2-Gene_Symbol
Genes (292): HIRIP3, HDGFL2, RPS9, LIMA1, EFTUD2, MKI67, PATL1, DDX54, KHSRP, DHX40, HNRNPUL1, TFIP11, PRPF40A, MSH2, ESYT2, IFI16, SRSF11, AZGP1, MCM5, SMARCA4, HASPIN, KDM2B, DDX20, MBD1, MX1, HP1BP3, SUPT16H, SRP68, CPSF2, MPHOSPH10, BRD7, PPM1D, EXOSC10, DDX23, RBM25, XRCC6, DHX30, AATF, HNRNPR, IGLL5, HSPA8, OSBPL3, MTA2, RRP1B, SCAF4, HNRNPM, LGALS3BP, SSRP1, LIG3, RBM15B, RFC1, SMARCA1, MED15, SF3B2, ACTB, PLCB1, PABPC1, MSL1, GAPDH, AKAP8, TRMT2A, UBA52, NOP58, AFG3L2, CDC5L, ANKZF1, SUZ12, ACSL3, DDX3X, LENG8, MLLT1, PPIG, HSPA5, CAPRIN1, WDR36, LARP4B, SLFN11, MARK2, HSP90AB1, SMARCC2, MED17, CPSF3, PRPF38B, SCP2, WRAP53, DHX35, ABCF2, SLC25A13, ZNF711, RACGAP1, JADE3, UHRF1, DDX46, CPSF6, MCM3, TOP1MT, RIOX1, GTPBP1, H1-1, DDX31, BARD1, KAT7, FUS, PWP2, CCNK, EEF1A1, NKRF, MCM7, KIF18B, MAGED2, LARP7, NOL9, DAXX, STAT1, MSH4, SFPQ, TRIM28, CBX2, DHX15, DDX1, PRDX1, TBL3, DDX41, CDK11A, H1-2, NSG1, PABPC4L, PABPC4, DHX36, PRPF3, PRSS3, PKM, GTF3C3, YTHDC1, KIFC1, SRBD1, TKT, GNL3L, HSPA2, ZCCHC8, XPOT, EPB41L5, MTDH, SRSF4, SREK1, FIP1L1, RSBN1L, TMPRSS9, SDAD1, AKAP17A, RIOK2, KIF23, DDX3Y, NUFIP2, ANXA2, POLD1, SMARCAL1, GRN, TSR1, PTCD3, ZNF326, TEX10, AGO1, RPL7A, BAZ1B, H2BC1, MATR3, EWSR1, AGO2, DDX50, RIOK1, H1-10, RPL14, FAU, PDZD9, HSP90B1, GTF3C4, ELOA, FLT1, STRBP, DDX17, HSPA1L, RBM15, SP110, HSP90AA1, GNL2, TRMT1L, FAM111B, SPIRE1, NOP2, HEATR3, SF3B1, MTA1, RPL27A, CSDE1, NOP14, HNRNPUL2, ZC3HAV1, ILF3, PARN, RBM39, RSBN1, NCBP3, ADAR, TUBA1A, LAS1L, DHX9, AKR1B10, TOP1, KRI1, ZNF219, LARP4, NOL10, NSUN2, NOC2L, NVL, FXR1, RPL18, MAP7, COIL, HADHA, PUF60, RPL4, ZFR, DDX18, DDX21, CDSN, PRKCZ, SYNCRIP, POLR1G, SRPK1, TICRR, H2AC4, ASCC2, MOV10, KPNB1, GTPBP4, MARK1, RPS16, LARP1, TOP2A, WDR76, RPL24, AKAP8L, PRRC2A, MYBBP1A, DDX27, FTSJ3, TAF1C, NCBP1, COPG1, DMBT1, GNL1, THRAP3, XRCC5, HNRNPU, NOP56, TDRD3, ZNF800, MEX3C, BUD13, KIF22, NUCLEOLIN, FMR1, RADX, GZF1, EEF2, MAGED1, HSPA9, ASPH, PRKCI, PFKL, NPEPPS, MARK3, TOP3B, FXR2, NOM1, CCDC8, TAF6, NOC3L, RNPS1, COPB2, BOP1, SF3B3, PFKP, IRS4, RSPO1, RPL29, UBTF, SRPK2, KIF2A, TRIM56

Column: ppat.1010578.s005.xls-Section_3-Gene_Symbol
Genes (177): PRDX2, RPS8, RPS6, PGAM5, RPF2, RPS4X, WDR27, DMBT1, PRSS3, TKT, SRSF7, EPPK1, NTHL1, C12orf43, SMN1, RPS3A, PABPC1, RPL5, SRSF10, PRSS1, RPUSD3, ARSL, RPLP1, GDI2, SRSF11, EXOSC8, SRSF2, DNAJC9, ELAVL1, MRPS31, RPL7, TAMM41, BCL7A, FABP5, ACTA2, YBX3, SYNCRIP, EXOSC2, MRPL4, PKM, RPA2, H1-1, GTF3C6, TRA2B, ENO1, HSPB1, CEP112, CDSN, PNP, SLC25A3, CAT, DDX21, U2AF2, TRA2A, FBL, RPS3, MPG, AZGP1, SRSF4, CDC5L, U2AF1, ILF2, NIFK, EIF2S1, DPF2, HSPA9, EIF6, SBSN, H1-10, SSRP1, PRKRA, SCD, FAU, MRPL39, TUBB3, RPLP0, ACTB, BLMH, DIMT1, ABT1, BCL7C, ICA1, PSMB3, SRSF1, ANXA2, HSPA1L, CENPV, HNRNPA0, XRCC6, RPP38, ECH1, NUCLEOLIN, TIMM50, GDPD3, RPL19, RPL7A, WDR82, WDR5, PURA, TUBB1, CPA4, GEMIN2, EEF2, MRPL15, RPL24, H1-2, RALY, YBX1, SRSF5, DHX15, RPL29, RPL23A, HAL, GGCT, NACA, C1orf35, PCBP2, MRPL44, ATP5F1C, FYTTD1, RPL14, CCDC137, CAPZA1, MBD3, TUBA1A, POF1B, GRN, LDHA, TXN, KRT5, IDE, DEK, TEFM, UBA52, MRPL3, PRDX1, CDCA8, RACK1, SRSF12, SNRPA, POLR2C, MYH9, EIF4A1, CMSS1, ISM2, ALDH9A1, TUBB2A, SNRPB2, RPS2, MRPL1, IMP4, RPL18, LGALS3BP, NGDN, PHB2, EEF1A1, PCNA, TSR1, SRSF3, RPL27A, RPL6, TFAP2D, ILF3, MRPL45, ISG15, CAPZB, CCDC59, GAPDH, RPL3, AHCY, NPM1, SSR4, DBF4B, PPP2CA, LIN28B, RBMX, ZNF346
